Paper: PMC11754560
Source: Rummagene, which extracts columns of genes from supplementary tables. Genes are given as human symbols even where the study used another organism, and not in the table's order.

Column: 12672_2024_Article_1707.nxml-Table_2-Gene
Genes (8): ANXA10, CA4, DSG3, KRT14, KRT16, KRT6A, MYOC, RAET1L

Column: 12672_2024_Article_1707.nxml-Table_3-Gene_name
Genes (20): ANGPTL7, ANKRD1, ANXA10, CA4, CD300LG, DSG3, ITLN2, KRT13, KRT14, KRT16, KRT6A, MYOC, PI16, PPBP, RAET1L, RBP2, SBSN, SH3GL2, SPRR1A, SPRR2A
